Gene lists read by software from the paper's tables and supplementary files (Rummagene). Names were converted to human gene symbols, whatever the organism studied; row order is not kept.

Genes (8): SELL, CD5, CD4, PTPRC, KLRG1, CD44, KLRB1, TNFRSF18
Column: v1.xml-Table_1-T_cell

Genes (5): SDC1, FCER2, PTPRC, FAS, CD5
Column: v1.xml-Table_1-B_cell

Genes (5): SDC1, CD24, DLX4, PTPRC, SPN
Column: v1.xml-Table_1-Bone_Marrow

Paper: PMC5815930
